Gene lists read by software from the paper's tables and supplementary files (Rummagene). Names were converted to human gene symbols, whatever the organism studied; row order is not kept.

Genes (5): TEX15, ZCWPW1, ZCWPW2, MEI1, FBXO47
Column: pnas.202114401.nxml--Gene
Caption: the top five, for which the false discovery rate (FDR) value is below 50% (**Table 1**)  Results of phylogenetic testsZCWPW1MEI1ZCWPW2TEX15FBXO47

Paper: PMC8892340
